Paper: PMC3205467
Source: Rummagene, which extracts columns of genes from supplementary tables. Genes are given as human symbols even where the study used another organism, and not in the table's order.

Column: v1.xml-Table_2-Unnamed_1
Genes (8): FTO, GNPDA2, KCTD15, MC4R, MTCH2, NEGR1, SH2B1, TMEM18
